Source: Rummagene, which extracts columns of genes from supplementary tables. Genes are given as human symbols even where the study used another organism, and not in the table's order.

Genes (9): C12orf57, C2, C3, C4A, C5, C6, C7, PLAC8, SUPT20H
Column: 42003_2020_1422_MOESM4_ESM.xlsx-Fig_1c-Unnamed_0
Caption: the graphs and charts presented in the main figures are available as Supplementary Data **1**  Supplementary Data 1

Paper: PMC7677311
